Paper: PMC8379203
Gene lists read by software from the paper's tables and supplementary files (Rummagene). Names were converted to human gene symbols, whatever the organism studied; row order is not kept.

Column: 41398_2021_Article_1557.nxml--Variation_ID
Caption: hated by family member as a child, GWEIS identified 69 candidate loci, such as CTNNA**3**  The summary of the genetic variants interacting with traumatic events during childhood in the frequency of alcohol drinkingrs118114209CEP112CSDCKDLGAP2GABBR2GABRG3HERC3KSR2LRRC4CMOB1BMYOCDOSBPL5PCDHG@ GenePLA2R1POLR1DPTPRDRDH10-AS1SFMBT2TANC2rs79187523ANXA5ATE1CCDC3CDK12CPNE4DACT1DSTFAM21EPGUCY1A1KIAA0586LHFPL6LONRF1MMP20NTN1NUP93PARGPREX2RBMS3RELBRPL5P25SLC35F4STAC2STXBP5TOXUSH2A
Genes (40): PLA2R1 KSR2 OSBPL5 GABRG3 DST PREX2 MMP20 CPNE4 RBMS3 STAC2 DACT1 GUCY1A1 ANXA5 ATE1 DCK RELB POLR1D LRRC4C PTPRD TOX PARG KIAA0586 MYOCD GABBR2 CS LONRF1 NUP93 DLGAP2 STXBP5 LHFPL6 HERC3 CEP112 CDK12 SLC35F4 SFMBT2 TANC2 USH2A MOB1B CCDC3 NTN1
